Paper: PMC7923837
Source: Rummagene, which extracts columns of genes from supplementary tables. Genes are given as human symbols even where the study used another organism, and not in the table's order.

Column: 12864_2021_7451_MOESM4_ESM.xlsx-LMH_mESCs-LMH_only
Caption: cells or tissues led to the discovery of 139 DE genes in LMH cells (73.**4**)  Additional file 4. Common differentially expressed genes among all datasets after exposure to retinoic acid
Genes (65): PLPP1 NR2E1 FGD4 SERPINB2 PRKCD GPR37L1 CDKN1A RBBP8NL PAQR9 MRAP HS3ST1 SLCO2B1 RASSF8 AFF3 TOR4A CYP8B1 CDH20 HTR2A FAM117B KLHDC7A CABLES2 AFAP1L1 GDPD4 ADGRG6 ABCC3 LEKR1 ZNF503 RBPMS SAMHD1 SAMSN1 NANOS1 DIO2 FHL3 CTSA TNFRSF8 MYOM1 THBS1 MC5R ACE2 ELF3 STARD13 MYO7A TBX21 RND3 TPPP SYNJ2 TENT5A NGEF TLDC2 CLTRN PI16 CAPN13 NR1H4 PRKAA2 BDKRB2 SLC5A12 TC2N IQCH TMEM213 ADAM28 ALDH1A3 TMEM132D TNFRSF11B ACSL5 KIF21B

Column: 12864_2021_7451_MOESM4_ESM.xlsx-LMH_mESCs-mLympho_only
Caption: cells or tissues led to the discovery of 139 DE genes in LMH cells (73.**4**)  Additional file 4. Common differentially expressed genes among all datasets after exposure to retinoic acid
Genes (335): CACNB4 TLR1 OASL RAB20 CLDN10 SLC41A2 GSR AP3M2 CENPA MCM10 NDC1 MRAS MALL TLL2 CIT ATP2B2 DLL4 FCGRT LAMA5 GRAMD2A SVOPL RALGPS2 MLXIP DBF4 HAP1 RUNDC3B FCRL1 GSDMA SPC25 RAD51 CD300LF NCF1 SLAMF9 DAPK2 SMC4 USP2 DISC1 TNFSF4 DEPDC1 CAMK2N1 SRCIN1 INSM1 XKR5 ABI3BP MAD2L1 HIRIP3 FFAR2 AUNIP FANCD2 NSL1 MARCHF1 ECT2 GIMAP8 DNHD1 EXO1 NRARP CFAP46 SHROOM3 RIMKLA CASTOR2 RHOC SOX12 CKAP2L DDIAS BARD1 UACA SSPN ANKLE1 CCSAP DNAJB5 CST7 GIMAP7 CHEK1 CCDC102A NCAPG PLK1 BMF RCN3 PRG3 TACC3 IL1R2 ACHE WNT10A UBE2C CCDC180 NEK6 ALMS1 FZD9 NOTCH2 SAPCD2 TPCN1 SLC7A1 FSCN1 MPV17L2 MINDY1 AURKA APOLD1 IQGAP3 DOK7 XDH PAX7 C5AR2 RASA3 COL9A3 PRC1 IRF7 PKD1L2 DUT SSC5D KNTC1 CCDC18 CLMP WDFY3 RAD54B NRBP2 SLC12A5 PLEKHG4 P2RY13 FBXL22 GPSM2 MAFA TBXAS1 ZWILCH THSD1 CHST11 KIF22 JADE1 RGS1 E2F8 FANCI KNL1 CENPE COQ10B DNAH14 PTPN5 TYROBP SLC2A6 H2AX KCNK13 OIP5 MYPOP GBP6 PYHIN1 TMPRSS4 KCNT2 ASF1B PSRC1 PAICS UBE2T PCDHGA6 DMPK CTXN1 EPHB4 KIF14 MGAT5 BOK WEE1 MYZAP IL36R NEIL3 ZAN FOXM1 CLDN12 ZBTB8B TPX2 RAD18 BUB1B STXBP1 MAPK8IP1 GPRC5A DKK3 BCAT1 CCNB2 PLK4 GAB1 ACP5 ATOSB QRFPR POLE TMEM176A UPB1 IFI30 NEURL3 SRC CKS1B COX6A2 AKAP3 CLSPN RSAD2 PASK SACK1D KNSTRN DSTYK ADGRL2 CDCA3 RAD54L TMTC1 KIF2C SLC6A9 HEPACAM2 IL18 CKAP2 RAD51AP1 MEI1 MORN4 NUSAP1 TUB SGSM1 CDC20 EFNA4 TLR3 ABCA1 BUB1 BANK1 CCNA2 LAPTM5 ARHGEF39 SLC35F3 PSAPL1 MMP9 LIG1 SDC3 CACNA1I CCL5 NBN CCDC34 FSBP CD28 TSPAN15 GPT2 SCIMP GPM6A SACK1H CDCA8 HMGB2 MELK YBX3 MCM5 VSIG2 KIF23 SELL NCAPH PHGDH GIMAP4 NCAPD2 ASPM CD69 SDS SLC9A5 TNNT2 PLB1 ADAMTSL2 CCDC152 IFI44 USP18 LRRC25 OSGIN1 CENPL CD200 PHETA1 DMXL2 MKI67 SYNE4 PINLYP MOGS PRKAG3 KIF24 DTL TMEM221 PERM1 BCO2 HECW2 TICRR TBX19 NRGN JAML SPNS2 P2RX3 RAG1 SHCBP1 NUF2 SMC2 EMP1 SPX CD40 ARHGEF40 MPEG1 PHLDA3 NEIL1 CALR3 BBC3 FAR2 CPEB1 UFSP1 BLM GINS1 MASTL CLEC4F TECPR1 CENPN PTAFR CCDC15 PLA2G2F CYP39A1 AHCY SLC19A2 IRF5 RRM1 RGL3 LAT CENPF CHPF WSB2 CDCA7 SLC8B1 STIL GNAI1 TMEM176B ISLR2 MC1R CD44 TSNAXIP1 MAPRE3 SEC16B ORM2 ADAM8 LAIR1 YAP1 KIF18A S100A4 GRTP1 RAG2 LTBP4 ITGAM ANKRD6

Column: 12864_2021_7451_MOESM4_ESM.xlsx-LMH_mESCs-SHSY5Y_only
Caption: cells or tissues led to the discovery of 139 DE genes in LMH cells (73.**4**)  Additional file 4. Common differentially expressed genes among all datasets after exposure to retinoic acid
Genes (72): CPED1 NTRK2 CNN2 IGFBP3 LINGO2 OTUD1 ERI1 HTR2B INHBA POU2AF2 PRR16 PTPRU PRICKLE1 SLC10A4 CCBE1 TNR GUCY1A1 RGS8 LAMA4 ISL1 SERTM1 DRGX CMKLR1 SPRY1 DAPL1 KITLG DUSP16 UNC5D PAPPA2 RELN CBLN2 PPP1R3B ZNF804A ATP7A FRMD4A PRSS12 ELMOD1 SIX3 PLK2 GARIN2 FGF14 GPR19 INSM2 NCAM2 CCNA1 PTPRH B4GALT6 ADD3 CHRM2 CTSH NPY ASIC4 TLE3 BTG2 GNG2 RTL1 XYLT1 EGR1 AQP1 DOK4 HEY1 SKAP2 VTN CTSB DKK2 NOS1 SCG2 SH2B3 ABTB2 CNTN1 GPR35 LILRA2

Column: 12864_2021_7451_MOESM4_ESM.xlsx-LMH_mESCs-LMH_mESCs
Caption: cells or tissues led to the discovery of 139 DE genes in LMH cells (73.**4**)  Additional file 4. Common differentially expressed genes among all datasets after exposure to retinoic acid
Genes (32): DRAXIN PCDH17 PHACTR2 AK5 KCNC1 GDNF TOX3 TFPI2 PRSS23 TNFRSF1B HOXA5 HOXA3 MYRIP FRK NRIP1 GATA5 RUNX2 HOXB3 FLRT3 TTYH3 DAAM2 ARHGAP8 HOXA4 LRRC75B KLF4 OBSCN MSX2 PTN STC2 GYPC FRRS1L PROX1

Column: 12864_2021_7451_MOESM4_ESM.xlsx-LMH_mESCs-mESCs_mLympho
Caption: cells or tissues led to the discovery of 139 DE genes in LMH cells (73.**4**)  Additional file 4. Common differentially expressed genes among all datasets after exposure to retinoic acid
Genes (116): IRX3 OLFML2B CPNE2 ASNS IL6R ATP10A DERL3 ZDHHC2 SEZ6L SPP1 DRC10 ZAP70 THY1 FGR NTN1 PDE9A IGF1 SLC6A13 SLC4A11 CCDC63 MPZL2 FAM184B EYA2 IL4R GBP2 PIF1 NXPH4 ACACB CD36 ADGRG1 S100A6 SHCBP1L GBP4 ATP1A3 LMNA DMRTA2 FETUB FCGR2B MYH14 CALCRL OSBPL10 KRT18 TRABD2B CBFA2T3 MTHFD2 USP35 RASAL1 CARS1 SKAP1 CMTM3 SEMA3A ALDH1B1 HSPB8 ERGIC2 CTH PHF19 MEIS3 KCNG2 MYBL2 BCL2L14 ZBP1 OAF TRIM62 TCEA3 GCGR HEYL CPE CD83 TMEM26 SLC7A5 SV2B HIVEP3 ATP6V0A4 DPF1 HCK MCF2L RBPMS2 MEGF6 NR1I4 PRKAR1B REEP1 TCP11X2 NBL1 NUPR1 PIK3R3 FAT4 MFHAS1 AHSG SEMA3D CYP26C1 KLHL32 SPON1 GUCY1A1 EPPK1 IFITM3 COL4A2 TRIB3 REC8 SYCE2 ITGA3 CHAC1 KLF2 BMAL1 SERPINE1 LGALS3 ADGRE5 GALNT3 ANLN RRAGD FN1 PRRG4 OAS2 PARP12 CDH1 CLDN11 PSD3

Column: 12864_2021_7451_MOESM4_ESM.xlsx-LMH_mESCs-mESCs_Xeno
Caption: cells or tissues led to the discovery of 139 DE genes in LMH cells (73.**4**)  Additional file 4. Common differentially expressed genes among all datasets after exposure to retinoic acid
Genes (11): FZD4 HOXA2 JUNB SKIDA1 ME3 HNF1B SOX9 FOXH1 HOXD1 LHX1 ZIC1

Column: 12864_2021_7451_MOESM4_ESM.xlsx-LMH_mESCs-SHSY5Y_mESCs
Caption: cells or tissues led to the discovery of 139 DE genes in LMH cells (73.**4**)  Additional file 4. Common differentially expressed genes among all datasets after exposure to retinoic acid
Genes (59): CNR1 SLIT2 CBLN4 NEIL2 IGFBP5 HIVEP2 LHFPL2 MFAP4 SLC6A17 CXCR4 MPPED2 RET CRABP2 BHLHE40 FOXC1 LRRC4 GNG8 FAT3 WSCD2 VIM PHOX2B PLAT LMO4 FAM124A PRKCH NEDD9 PLEKHA6 THSD4 ADAMTS2 KRT80 HOXD4 SORBS2 DLG2 HOXD8 NTNG2 PDE3A HOXD9 DLK1 VGF PEAR1 GRID1 GALNT6 ASS1 CCDC68 ADCYAP1R1 JADE2 NAV2 DIO3 NEBL JAKMIP1 PDZRN3 ITGA1 PLPP3 CHST15 SDC2 RPH3A RGS2 ARHGAP28 HOXC5

Column: 12864_2021_7451_MOESM4_ESM.xlsx-LMH_mESCs-SHSY5Y_mLympho
Caption: cells or tissues led to the discovery of 139 DE genes in LMH cells (73.**4**)  Additional file 4. Common differentially expressed genes among all datasets after exposure to retinoic acid
Genes (5): FZD7 SULF2 ICA1 TGM2 KCNH1

Column: 12864_2021_7451_MOESM8_ESM.xlsx-RARE_DR0-DR8_IR0_final-Symbol
Caption: and RO might be RARE-regulated the chicken reference genome (GCF_000002315.5) was screened for RAREs (DR0-DR**8**)  Additional file 8. The numbers of RAREs in the vicinity of DE genes (up to 10 kb upstream of transcript start and 10 kb downstream of transcript end) in LMH cells after exposure to retinoic acid and retinol for 1 h and 4 h. LFCs for each gene and treatment are listed and results with a p-adj < 0.01 are indicated by *
Genes (79): KIT TTYH3 MYRIP ZNF503 SERPINB2 TNFRSF1B PMEPA1 PCDH17 DAAM2 RBPMS CLTRN TMEM132D CABLES2 RBBP8NL KLHDC7A CTSA ADAMTS9 KIF21B MRAP MYO7A HOXA1 DHRS3 CDH20 RUNX2 HOXB3 GPR37L1 TNFRSF11B OBSCN TNFRSF8 FHL3 TOX VSIG10L MC5R GDPD4 TPPP PRKCD MYOM1 LRRC75B HTR2A SYNJ2 HIC1 BDKRB2 PALMD AK5 ARHGAP24 AFF3 KCNC1 AFAP1L2 RARB ABCC3 PTN ADGRG6 SLCO2B1 TLDC2 FAM117B TENT5A PRSS23 TBX21 CDKL2 LEKR1 ELF3 NRIP1 RASSF8 FGD4 FRK CAPN13 RUNX1T1 GDNF ADAM28 DRAXIN PLPP1 STARD13 CYP8B1 SLC5A12 PHACTR2 ACE2 TC2N GRM8 PROX1

Column: 12864_2021_7451_MOESM5_ESM.xlsx-LMH_RA_1h_KEGG-geneID
Caption: DHRS3, HIC1, HOXA2, HOXB1, HOXB2, and RARB and cluster (iii) contains CLDN11, CLDN2, ERMN, GALNT**5**  Additional file 5. Results of clusterProfiler analyses of differentially expressed genes from the meta-analysis and LMH cells exposed to retinoic acid and retinol for 1 h and 4 h
Genes (8): DLL1 DHRS3 BAIAP2 TNFRSF1B CYP8B1 BTG2 HS3ST1 SYNJ2

Column: 12864_2021_7451_MOESM5_ESM.xlsx-LMH_RO_1h_KEGG-geneID
Genes (7): TNFRSF1B PPP1R3C CYP8B1 BAIAP2 SGK1 IP6K2 DHRS3

Column: 12864_2021_Article_7451.nxml--Symbol
Caption: lymphoblasts. Coverages around 10x for the mESC and Xenopus mappings are acceptable whereas a **4**  Summary of published data on genes that belong to the retinoic acid response protein interaction clustersADRA2CCCDC80CCL19CNR1GDNFIL18NTRK2OXTP2RX1RETSEMA3ATACR3CYP26A1CYP26B1CYP26C1DHRS3HIC1HOXA2HOXB1HOXB2RARBCLDN11CLDN2ERMNGALNT5IFNW1TSPAN10
Genes (19): GDNF KCNIP1 ADAM28 SMAD3 COL24A1 CYP26A1 HIC1 ETS2 TTYH3 TDRD9 NOXA1 HIVEP2 GPR61 STXBP4 SKAP1 NOTCH2 GP5 ERMN SLCO2B1

Column: 12864_2021_Article_7451.nxml--Gene
Genes (27): RARB CYP26C1 OXT GALNT5 CLDN11 DHRS3 HOXB2 CCDC80 HOXA2 CLDN2 CNR1 TACR3 HIC1 IFNW1 P2RX1 GDNF ADRA2C ERMN NTRK2 SEMA3A HOXB1 IL18 TSPAN10 CYP26A1 RET CCL19 CYP26B1

Column: 12864_2021_7451_MOESM7_ESM.xlsx-Sheet1-RA_4h
Caption: LFC > 1. The majority of DE genes were upregulated (95% RA 1 h, **7**)  Additional file 7. Common differentially expressed genes after exposure of LMH cells to retinoic acid and retinol for 1 h and 4 h
Genes (18): SAMHD1 RASSF8 SLCO2B1 DRAXIN NR2E1 TOX THBS1 HOXA5 AFAP1L1 HOXA1 ADAM28 PCK1 TPPP HOXA4 PI15 PAQR9 CABLES2 FHL3

Column: 12864_2021_7451_MOESM7_ESM.xlsx-Sheet1-RO_4h
Genes (7): RUNX1T1 ADAMTS9 CDKL2 AFAP1L2 PALMD VSIG10L ARHGAP24

Column: 12864_2021_7451_MOESM7_ESM.xlsx-Sheet1-RA_1h_RA_4h_RO_4h
Genes (5): CYP8B1 LEKR1 TNFRSF8 RBPMS TBX21

Column: 12864_2021_7451_MOESM7_ESM.xlsx-Sheet1-RA_4h_RO_4h
Genes (78): SAMSN1 TENT5A PLPP1 AK5 GDNF KLHDC7A MYRIP ELF3 HTR2A GDPD4 GPR37L1 CTSA TMEM132D PRKCD FRK RUNX2 LRRC75B NRIP1 GRM8 TMEM213 MYO7A SYNJ2 TC2N FGD4 TNFRSF11B RND3 FRRS1L NGEF PI16 KCNC1 DAAM2 BDKRB2 ACE2 STC2 RBBP8NL TTYH3 GATA5 PTN SLC5A12 IQCH PRKAA2 DIO2 HOXB3 STARD13 CYP26B1 KIT PROX1 HOXA3 NANOS1 KIF21B TOX3 MYOM1 NR1H4 KLF4 TOR4A AFF3 MSX2 MRAP SERPINB2 CAPN13 PCDH17 ARHGAP8 CDKN1A RARB PRSS23 ADGRG6 ASCL1 OBSCN MC5R CLTRN PHACTR2 GYPC HOXB4 CDH20 ACSL5 FLRT3 ABCC3 ALDH1A3

Column: 12864_2021_7451_MOESM7_ESM.xlsx-Sheet1-RA_1h_RA_4h_RO_1h_RO_4h
Genes (6): TNFRSF1B FAM117B TLDC2 HIC1 DHRS3 TFPI2
